Paper: PMC10645395
Gene lists read by software from the paper's tables and supplementary files (Rummagene). Names were converted to human gene symbols, whatever the organism studied; row order is not kept.

Column: jci-133-163802-s207.xlsx-Fig1F-Unnamed_0
Caption: Supporting data values
Genes (11): IL1R1 IL1A IL37 IL18 IL33 IL1B IL1RN IL38 IL36RN IL36A SIGIRR

Column: jci-133-163802-s207.xlsx-Fig4E-id; jci-133-163802-s207.xlsx-Fig4F-celltype; jci-133-163802-s207.xlsx-Fig4F-celltype_1
Caption: Supporting data values
Genes (5): OSTC ORAI1 AWAT2 DGAT2L6 STIM1

Column: jci-133-163802-s207.xlsx-Fig7G-id; jci-133-163802-s207.xlsx-Fig7H-celltype; jci-133-163802-s207.xlsx-Fig7H-celltype_1; jci-133-163802-s207.xlsx-SFig15B-y_axis
Caption: Supporting data values
Genes (5): SLURP1 DGAT2L6 MGAM OSTC AWAT2
